Paper: PMC12665645
Source: Rummagene, which extracts columns of genes from supplementary tables. Genes are given as human symbols even where the study used another organism, and not in the table's order.

Column: DDR-86-e70203.nxml-Table_1-Gene_symbol
Genes (11): ADM CCL5 CD200 IGF1 IGF1R INSR ISG15 MT2A OXTR RRAGD SOX5

Column: DDR-86-e70203.nxml-Table_2-Gene
Genes (12): ADM CCL5 CD200 GAPDH IGF1 IGF1R INSR ISG15 MT2A OXTR RRAGD SOX5
